Source: Rummagene, which extracts columns of genes from supplementary tables. Genes are given as human symbols even where the study used another organism, and not in the table's order.

Genes (1584): CDCA7, KCNJ2, RGS14, VNN1, GBA2, RAB4B, KLHDC10, SMPD2, KIF13B, PLEKHA2, SUMF2, MRPS5, SNX9, CD74, CITED2, CYFIP1, ATP8B2, FSAF1, UBE2T, DCLRE1C, CD300C, ZNF320, NAGK, CDK5RAP3, PHGDH, REXO4, QRSL1, SLC9A8, TMEM268, OAS2, ASMTL, KCNAB2, ACTR1A, TRAF7, PABPC1L, SEPHS1, DNAH17, SPATA13, RAB35, RIPOR2, RPS4Y1, SLC2A5, VPS9D1, SNAPC3, HAUS8, M6PR, SEC63, UPF3B, CXXC1, ZCCHC2, TCF25, MPEG1, MAP2K6, SMG5, RAPGEF1, TNFSF10, CD8A, SLC37A2, WARS1, HSPA4, ATP9B, ACO2, GOLGA8F, ZNF317, C8orf76, BAZ1B, LY6E, ZC3H18, HOMEZ, CARD11, RAB3D, MYO9B, GATAD1, PRPF31, SCYL1, GTPBP1, EEF2, ARPC2, TMEM185B, CD33, CTSH, SLC2A6, OASL, LAG3, HECTD3, HCFC2, FNTA, C3orf18, CTR9, CST3, GFI1, FANCI, TFIP11, KIF21B, HLA-B, DCAF4, STIP1, BRI3BP, ZFYVE26, LTF, ZNF555, VAV2, NISCH, EWSR1, TMC6, ARHGAP27, CSNK2A2, RIPK3, INTS3, FXR2, RNPEPL1, SKIC2, MTA2, NFAM1, MCM3, RPP38, PTPN9, DIDO1, ZNF189, SH2D3C, ABCG1, PYM1, ZNF687, LILRB3, GOLGA8A, RNF213, EIF5B, TIMM44, EXOSC10, TMEM106A, C2orf42, SIGLEC9, TSR1, CTSG, BTN3A1, ZBP1, TOP3A, GATAD2A, RUBCN, XYLT2, CAPG, LRRC20, OPLAH, FAM78A, ABCB6, PITPNM1, MMP9, MYO1F, ITPRIPL2, RRP9, MILR1, FCRL3, C1orf56, HNRNPUL2, TNFRSF10B, DTX2, SPTLC2, ATXN1, NFATC2IP, CEACAM8, FBXL6, ATP11A, C11orf21, EHMT2, DEFA3, ZNF180, SURF6, TP53I3, ASB1, ABL1, DDX41, UBTF, STMN1, MRPL52, TNFAIP2, CD84, GIGYF2, EPHB6, MSN, CHST12, CD180, EPM2AIP1, WDR37, APOBEC3H, SSH1, PIP5K1C, FLOT2, PTGR3, MTERF4, RNF220, DNAAF9, ABCC6, RANGAP1, MAPK14, DLST, KMT2B, ST3GAL1, GPR68, FADS1, CLCC1, CAPN15, PRRC2A, FZD2, RHOU, SLC39A1, MYO5A, ZNF266, FKBP5, SPOP, IL15RA, CTSS, PTPN6, PGPEP1, ZNF500, OTUD5, DDX49, ZMYND8, STN1, PPP1R10, DBNL, RABL6, DDX52, LOXL3, SCLY, PHF8, PRR14L, TOB2, MUS81, MRPS11, CIDEB, ZFTRAF1, CCDC22, CLK2, IDH2, PDAP1, EMILIN2, ARHGEF2, FLCN, ENTPD4, VPS11, SLAMF6, WDR81, LARS2, ZNF106, GGT7, IKBKE, SBNO2, KLC1, ADAP1, HDAC7, HUWE1, C1orf162, AHCY, TMEM102, FAAP100, TSLIG3A, ZNF3, TLE5, STXBP2, ATMIN, ZNF224, PRKAB1, TANGO2, TTC17, ARHGEF18, PREB, BTN2A2, RBBP4, TJAP1, MR1, IER5L, FMO4, CEACAM4, CAND1, BFAR, PPRC1, EXTL3, ZXDC, RAB24, STRADA, BSDC1, ALAD, SGPL1, IMPDH1, PABPC3, SELL, PDK3, ZNF506, INPPL1, ZNF512, PMS2, MIA, GBA1, SFSWAP, MCU, CRTC3, ADAT1, MOB3C, MTNAP1, SUPT6H, LTO1, NDUFV3, RASSF4, MSH3, PEA15, NSD2, CST5, SNX27, CAPS, ATPAF2, APOBEC3G, RNASE2, GPAA1, PARP4, AGGF1, SLFN5, GLTP, KIAA0040, ZNF557, CELF1, DPF2, MED15, HMGCL, PLD3, AHNAK, POLH, BMF, MAZ, HS1BP3, RAB11FIP3, SYTL3, CFP, KLHL21, ASL, LHFPL2, CNOT2, AP1G1, SLC22A5, STAM2, CDCA8, SH2B3, THAP6, ITPKC, NCKAP1L, RAB22A, ERAP1, POLR3A, PARS2, GPER1, C11orf24, PI4KB, LRRC57, CSTF2, DFFA, ZNF436, EP400, TRAF3, TRPM2, STAMBP, SIRPG, FBXO44, RBSN, SIRPB1, USP20, CDT1, RNF185, ACIN1, CD38, PLCG2, CPNE2, DOCK8, NUB1, METTL2B, SLC25A12, THRAP3, KEAP1, FCN1, SMARCB1, PCSK7, ETV7, CDCA2, NBPF19, KIF11, SHTN1, SIGLEC1, ATXN7, RRBP1, MINDY2, KIAA0513, APOL1, DNASE2, PSMC3, AGAP2, PPARD, CISH, PPP2R3B, PYHIN1, EHMT1, HSH2D, SYK, PDIA3, CEP104, ZNF76, RRP7A, TUBGCP6, LEO1, ZNF589, FAM219B, ZBTB37, GOLGA1, SPOUT1, PPARGC1B, SCARB2, TRIM11, GINS2, CDCA5, KMT2A, ZDHHC16, ZBTB7B, CRNKL1, HOOK3, QTRT2, PHF19, CHI3L2, IL10RB, NHLRC2, HSP90AB1, EML3, NFS1, PRKRIP1, PKM, RNF216, DEPDC5, COG1, PLCB2, AGPAT3, HLA-DPB1, PSMC4, ATP13A2, NTNG2, CHMP4B, FGR, CD151, DDX39B, MCM3AP, LIMD2, DENND2D, CAD, NUCLEOLIN, ZNF276, ARSB, SMARCE1, ZNF692, ANKRD54, DHRS7B, NPFF, PLIN3, PADI2, POP1, FCGRT, HSD17B1, MAP3K10, PBX2, RTEL1, KLHDC4, NIN, PHACTR4, SULT1A4, INTS13, AP5B1, CCDC69, MAPK13, SERPINB8, USF1, FES, KLHL25, GIMAP8, WASHC1, THTPA, SASH3, BCL2L11, DUSP3, IKZF3, FBXO6, RELL2, MTHFD1, MAP3K3, HAVCR2, SLC35E1, KRI1, LCP1, EDARADD, GBP1, PLIN5, GOLPH3L, LIG1, BIRC5, BTK, MEF2A, STOML1, MRTFA, PSTPIP1, UBXN11, H6PD, NADSYN1, TP53I11, RAB29, ELMOD3, IKZF1, HLA-C, HPR, E2F1, NCDN, TBC1D8, PPIL2, HERC6, PPM1M, DGKD, ARHGAP35, DPP3, FEN1, CIITA, ZNF526, P2RX7, PHF2, LDAH, MYO1G, ABCA7, CEP250, SUPT16H, IDI2, ATP2A3, ANXA6, SCPEP1, DCAF5, CUL9, BATF, TGFBRAP1, SAP30BP, ASPHD2, ACSF3, YJU2B, ZFYVE1, EP300, CTDP1, MPRIP, NBPF10, C16orf54, MCEMP1, VRK3, IRF1, ABCD1, MAPKAP1, CRTAM, USP18, PSEN1, TGFBR2, ARHGEF11, GYS1, ZBTB3, ILF3, MCTS1, KLHDC8B, FTSJ3, PAFAH2, ANKRD27, LYZ, ZNF133, CEP164, TCIRG1, GHDC, TRIB2, PLCXD1, ZBTB48, USP37, RUVBL2, MLX, TBC1D2, FAM193B, ZNF37A, VAV1, EIF3C, STX16, WDR83, ARHGDIB, COPG1, MYD88, DNAJC7, DYRK4, C1QA, SPTB, MINDY1, SAMD9L, SNX8, TTC7A, MAST2, FZD1, GALM, TRMT13, ADCK5, TAF1B, FANCA, CLASRP, TKT, THAP8, ARHGEF10L, PSME2, TMEM259, RPL28, ADAP2, FAM120A, PPID, DET1, LMTK1, PLEC, PTAFR, NABP2, PSMD1, CRYGS, UBA7, PSTPIP2, MAU2, LRWD1, SLC6A12, PHAX, DEF6, MX1, BRD3, MRM2, EIF2B4, DOHH, ALKBH1, RNASE3, TMEM127, ESRRA, ASH1L, XRCC1, KCNK6, SH3PXD2A, STAT1, IFNLR1, TBL2, ZNF641, TASL, ZNF397, CDK13, ACTN4, ZNF346, HDLBP, ATF7IP, SECISBP2, SETX, SART1, ZNF343, TPX2, FAM120AOS, LONP2, TAP1, KRIT1, SMARCA4, SLAMF7, MED17, ZNF416, TMCO4, CYTH4, SIRPA, C1QB, PGLYRP1, NMRAL1, ATP13A1, P4HB, GIMAP6, ZNF613, RHBDF2, SH3BP5, EDRF1, VIPAS39, ZC3H13, SUN2, CCDC88A, DHCR24, FBXO41, KDM4A, IVD, GRN, LIMA1, INTS7, GOLGA3, ADISSP, APOBEC3C, RPS6KA4, SLAMF1, MPDU1, TYMS, ZNF598, MAML1, KREMEN1, PEX6, IGSF9B, ZNF7, NEURL4, TRMT2A, GPR107, ZBTB47, CARD6, CCDC9B, SLC35E2B, NAIP, SRRT, PHYKPL, NMT1, ARPC1B, SMARCD3, CTPS1, KIF1B, ACVRL1, NOP2, RECQL5, NPLOC4, SMG1, SLC11A1, TOR4A, MBOAT1, NPDC1, CCDC137, DCTN5, SPEN, ARRB2, EXOC3, GPR18, CAMKK2, SH3BP5L, APBB3, NCAPG, PRMT2, CSF2RA, ORMDL2, OLFM4, TRAF6, SARS2, NKIRAS2, FHOD1, CHST11, HPSE, MED16, MDM2, COX19, BUD13, LILRB5, NOL6, RIOK1, PIK3CD, DBR1, NDRG3, ZSCAN29, PDPK1, LAIR1, LDLR, HK3, CWF19L1, DHX16, SCIMP, RAB11FIP4, AGFG2, GPR84, WIPF2, FIBP, PHF20, MECP2, SPG11, CSNK1G2, FSTL3, FAM3A, WASHC2C, FAF1, ATP6V1B2, POLR2L, DHX30, EPB41L3, CARD8, HDAC5, RBCK1, CCDC102A, CKAP5, ZFYVE27, OGFOD3, SLC23A2, THBS3, RAP1GAP2, NOP56, TRIM4, HP, TNFRSF12A, VENTX, ZBTB32, EDEM2, PARP14, PML, VIM, SLC26A6, ITGAL, VPS29, CD177, C19orf12, ZNF783, WDR55, MICAL1, OGG1, LRMDA, RASGRP2, FYCO1, P4HTM, CRYBB2, SLX4IP, AKT2, KCNE3, DCP1A, HLA-DRB1, HLA-E, FGD2, TMEM184C, KLHL20, FOLR3, ATG12, TPD52L2, CORO2A, GATD1, PAQR8, ZNF335, GALNT2, FAM120B, KIFBP, SP1, E4F1, TYMP, PABPC1, ZNF14, CYBB, ZNF134, NAA60, STK35, RBM5, APOL6, CASP8, TPCN2, SMG9, LAX1, CTCF, GPR155, SHKBP1, TNFSF13, ZNFX1, CSRP1, ANKRD13D, HLA-DRB5, DCAF7, YKT6, IDH1, PFDN6, RPS6KB2, CAPN3, SZT2, SLC35F6, OS9, TRAF3IP3, DENND1C, HAUS7, GOLGA2, IL4I1, RBM19, DUSP18, STIMATE, CUEDC2, CCR5, TSPAN4, IL6R, MKNK1, SMARCD1, ZNF513, SDAD1, USP4, DOK1, PTK2B, RASA4, DEF8, MED8, AP1B1, KCNN4, IL16, LILRB2, SERPINA1, ZMIZ2, ZAP70, NDE1, TCF12, UQCC1, ZSWIM3, CXCR6, ZBED1, H1-5, BTN3A2, LGALS9C, PILRB, ARHGAP30, NBPF11, HMOX2, LTA4H, HMMR, GNPDA1, CLMN, CHAMP1, SLC25A19, ZNF782, STK38, ABCF1, MSANTD4, FKBP15, AOAH, ELAC2, SETDB1, BST2, MOV10, CIAO3, FPGS, OAS1, SNX17, APOBEC3F, SPECC1L, ANKZF1, TCN2, SNUPN, ZNF79, APOL4, BRCC3, NCF1, ESS2, COQ4, HDAC4, ATP13A3, GNAI2, SLA, ING5, TMEM250, OPA3, USP48, DNAJB12, ADAM15, CEBPA, PPP1R37, ZNF337, C6orf89, PRKCSH, ZNF777, ZNF585A, ZNF160, PSD4, PDXK, TTC9C, CENPT, MTHFSD, TRIM13, RBM10, ODF2, GIMAP1, ANKRD11, NUP85, SPIDR, FASLG, KIF3B, ZNF232, FANCD2, IQCE, MAT2A, IL17RA, FADD, DNASE1L1, LFNG, ECE1, CPT1B, TRMT61A, KPNB1, SRGAP2, GMPPA, ZNF862, CST7, EZH1, TRIP6, CTRL, PANK4, SOCS7, ZNF700, ZNF791, WDR20, LIMK1, OGFOD2, CSNK1G1, DDX17, MTG2, CD68, FARSA, PTPN7, CCDC142, ACAD9, CYBC1, XAF1, HERC2, TMEM63A, RAB40C, MORC2, DAXX, CABIN1, HARS1, PDE7A, JADE2, IFNAR2, DDX42, HMBOX1, RANBP3, CENPN, PACS2, SELENOO, ARHGEF5, ZNF786, SRP68, NAGA, AKNA, RAD54L2, CCDC88B, MCRS1, ZNF250, HCLS1, MFAP1, HPS4, COLGALT1, KCNMB1, ERAP2, SPN, PRRC2B, MACF1, CRISPLD2, IRAK3, RPS6KA1, SECTM1, PIEZO1, INPP4A, RALGDS, RIMBP3, SIL1, RNF41, SAMHD1, LSS, PLPP6, CYBA, ZNF831, HYLS1, TXNL4B, HOXB4, FKBP9, BYSL, MGAT3, CLCN7, TYROBP, PIWIL4, PSMD3, PDCD1, FAAP20, TNFRSF1B, SEMA7A, EPSTI1, AP3D1, C1QTNF6, FAF2, TSTD2, PPFIBP2, DCAF8, MAN2C1, IL27RA, DOLK, ERP29, LRRC4, JAKMIP1, DHRS4, KDM5D, GART, POMT1, LRPAP1, TEX261, MXD3, HEXD, HNRNPUL1, STAB1, SLC38A12, WDR33, SNX20, SIMC1, AP1G2, MTHFR, SPG7, CARS1, DMAP1, NOL7, COG2, GAPDH, AP2B1, DUS1L, COMMD9, NMNAT1, EVL, SNTB1, TTC16, METRN, PHRF1, UTP14A, SGSM3, SLC7A6OS, SBF1, SF3B3, SIGLEC7, CCR2, CALHM2, NPEPL1, CD82, BMP2K, OSBPL5, PLXNB2, RAD50, OTULIN, SMYD4, VAC14, CXorf38, CTSZ, CA4, CBFB, DOCK1, CAMP, GBF1, TRUB2, KAT5, DAGLB, POLR3D, MS4A14, ZNF765, MANSC1, CYP4F3, ZNF428, EIF4E2, TCOF1, SLAMF8, IDH3G, TNRC6B, ITSN2, YJU2, GANAB, TBX21, C2orf68, NR1H2, FOXO4, DDX54, HFE, GAPVD1, CCNB1, SLF2, DDX24, TECPR1, ORAI2, EIF4ENIF1, TAB1, KIAA0930, S100PBP, LILRA3, ZNF841, RASA3, MED12, PPFIA1, ZNF710, ELANE, MXD4, TMEM129, TATDN2, GNS, ICAM3, TIPE2, ZNF576, URGCP, SEMA4D, CBL, SMCO4, UNC13D, ACAP1, SBNO1, TOM1, PLK1, ZNF611, TBC1D9B, PIF1, SMG8, SNX1, RAC2, JRK, NME6, CRTAP, PDE1B, EGLN2, APOBEC3B, AMER1, MICA, ARHGAP4, LTBR, TRIM68, CUEDC1, FYN, BRD2, PSMD8, SRPRA, MLXIP, BMX, ACOX3, NUP62, PELI3, IRF4, ZNF318, GM2A, LRRC58, APOL3, MYO19, DNM2, SLC45A4, CAMK1, OGA, BPI, RNASEL, TMED9, STARD3, SMG6, AVL9, KPTN, PLEKHG2, PACSIN2, MAPKBP1, ABCF2, IFI30, NCLN, CHURC1, SORT1, TRAF2, ZSCAN32, BBS10, AKAP13, ZBTB7A, GPAT4, VPS39, KNSTRN, LRRC37A2, MYOF, SLC25A22, ANKS1A, C2, PPM1F, SLC25A29, RNF31, MLEC, HOMER3, ZNF813, CASP10, SCAF4, UTP11, CD8B, EPC2, CEMP1, CLPB, JAML, ABHD2, CD2BP2, GAS7, KHDC4, CC2D1B, CNN2, ASB2, KLHL36, ZNF875, GOSR2, TRIM38, GTPBP6, RHOT2, ZC3HC1, ZSCAN9, TMEM176B, FBXW5, MPND, ARRB1, SLC27A3, MYO15B, TRAF1, NUDCD3, CD300E, TFCP2, C2CD2L, FPGT, CEACAM3, LILRA5, GAB3, MPO, CES2, AHCYL1, TTPAL, MLYCD, RIN3, PAPOLA, TRIM14, CTSD, NIPSNAP1, SLC35B2, PTPN22, DISC1, ZNF839, CMTR1, SMARCAL1, C14orf93, PURB, EXOC7, DTX3L, SIGLEC5, TNFSF14, HLA-A, SP140L, DEFA4, IFI6, KIF22, GSDMD, ARHGAP22, ABHD6, COTL1, BICD2, ZNF350, CPT1A, ITGB2, ZBTB40, KIAA0319L, CAPN1, RBM4B, NPIPB5, RGS9, PARP12, C1RL, DNAJC5, LAMP1, R3HCC1L, SMARCA5, INCENP, SMN1, XPO5, PTPN2, ARL11, DNAJA3, DGCR6, GRIPAP1, NSD1, TRIM56, PARP3, UBE2Q1, CAPNS1, LILRA4, TPCN1, IRF3, POU2F2, MICU1, MED9, NUP210, TRPC4AP, KHNYN, CRIP3, DCAF1, SERPING1, NLE1, NCAPD2, VPS52, XPO7, P2RX4, PHF23, FH, TLR7, CDK11B, POLA2, IGLL1, ZNF585B, LEMD2, CCDC71, BFSP1, ARFGAP2, ZC3H11A, PRKCB, NBPF3, SH3KBP1, ENO1, CAPNS2, SUGP2, RRM2, SEC24C, APMAP, ARMH1, USP49, MRPS27, NTSR1, ARL6IP4, AGO4, EDF1, ZNF689, RDH5, TIMELESS, SLC12A7, CIRBP, PKN1, LCMT2, TMEM44, GLYR1, STAT2, ZNF830, PPT1, ZNF48, AP4B1, AXIN1, BAK1, CCNB2, ISOC2, CEP55, OAS3, SNRNP35, HADHA, MZB1, CNTRL, NLRC5, NUMA1, HOXB3, DNAJC17, FCN2, TYK2, BUB1, CARHSP1, TXLNA, MIS12, PLEKHG3, RRP1, PRPF6, FUS, GGTLC1, C3orf62, PLBD1, INTS11, ARHGDIA, SPATS2L, HGS, CD99L2, TBC1D2B, SREBF2, VILL, CHTOP, SPSB1, MCM2, G6PD, CAMK2G, DDX23, PRTN3, ZNF629, TK2, RPS4Y2, TBC1D1, EIF1AY, GPSM1, RAB37, MYO18A, SUCLG1, MTRFR, USP22, CMTM7, POLR3B, MACROH2A1, SLC24A4, KATNIP, MAN2B2, DCAF16, GBP3, MATCAP1, EYA3, HINFP, MVD, ALAS1, GIMAP5, DDR1, ILRUN, AIM2, LRP8, WASF2, DRAM1, MFAP3, TRAF5, CCDC93, RAD51, PGS1, AMBRA1, SENP5, ARFGAP1, GAK, RNF25, DCAF10, SLC4A2, FLNA, SPAG5, CSRNP2, CARD9, SP140, MVP, TDRD9, LARP1, TCHP, S100Z, PSME1, CCAR2, UBE2Z, NUBP1, TNNT1, ARPC4-TTLL3, GRK3, PWWP2B, GATC, NCBP1, KMT5B, HM13, SLC26A8, TMEM140, NLRC4, GCNT1, NCAPD3, ZNF398, DDX3Y, CBR1, TRIM25, DDIAS, RXRA, SAP30L, SAFB2, APOL2, RSRP1, MYL6B, PRPF3, CLIP1, TARS2, PRCC, ABCF3, IGLL5, SULT1A1, GIT2, IGSF6, ZWINT, ABR, TOR1AIP1, AURKA, NRROS, ATG7, ELOA, GNAS, PKD2, CSTF3, MPHOSPH8, BTBD7, MAN2B1, WDR90, DNAH1, PMVK, TRAM2, B4GALT4, NPIPB3, IKBKB, MLKL, QSOX1, VEZF1, AMPD3, LILRB1, SUGP1, PADI4, RTP4, SLC25A44, BATF2, GSDMB, KLHDC7B
Column: pone.0355600.s001.xlsx-DEGs-Unnamed_1

Genes (1787): SIRPB2, SIL1, NCBP1, GLTP, SUGP1, DCLRE1C, OLFM4, ADAM17, LRRFIP1, C1QTNF6, ZNF646, BTN2A1, PTPN6, GRN, CPT1A, RIPOR2, THBS3, BRD8, USP48, SEMA4D, HNRNPU, DOK1, AMPD3, MILR1, INPP4A, GBP3, ZNF576, AKAP13, IL6R, GIGYF2, YIPF1, SIRPB1, CHMP4B, CEP55, ZBTB37, NACC1, PYHIN1, SERPING1, PBX2, ZBP1, DEFA4, PHYKPL, RTP4, ZNF133, NMRAL1, IDH1, P4HB, SAFB, DDX54, PSME1, CST7, STAMBP, OGFOD3, ACIN1, BTK, STOML1, CCDC137, PRKRIP1, CENPN, LRRC57, PLCXD1, EZH1, APOBEC3G, AVL9, CDK5RAP2, ARFGAP1, TRIM39, IMPDH1, NDE1, ZBTB48, ELMOD3, RAB37, SBF1, EXT1, TGFBR2, IQSEC1, PADI4, FBXO6, LDLR, TJAP1, UBA7, SLC20A1, FBXO44, GLIPR2, C1RL, N4BP2L2, TBX21, NFS1, GOLGA8F, OSTM1, LRPAP1, PACSIN2, NOP56, OASL, C11orf21, LCMT2, AKT2, YKT6, SLC9A8, DDX41, LSP1, TADA3, CSRNP2, COLGALT1, SMARCD1, FSAF1, TMEM222, OPLAH, PRTN3, DOHH, NADSYN1, NIPSNAP1, GBP1, GNAI2, SLC38A12, HLA-C, TSC1, ABCD1, SCPEP1, ARHGDIA, STMN1, RAB29, TMEM106A, SMG6, RAB11FIP4, MIA, DSC2, PMVK, GALNT14, MVP, OTUD5, RPS6KA4, CHLSN, DDX60, DNASE2, EVL, CD177, ADAP1, HPS4, MANSC1, ANXA6, TRMT2A, CYBC1, SLPI, POR, CD82, ARHGAP27, TBC1D2, GANAB, CAMKK2, ITGAX, TMEM127, ARSB, STAT3, NFATC2IP, POLH, CAST, BFSP1, FGD2, SP140, CXXC1, GALM, CRYGS, FNTA, CD8B, ZNF613, IFI16, NSD2, AMBRA1, TOM1, TRPC4AP, VENTX, LRRC37B, PTPRJ, GCNT1, C2orf42, YWHAB, AGPAT2, RASGEF1A, GHRL, IKBKB, SRPRA, HM13, H1-0, CAPNS2, HAL, PHAX, SIRPG, EPSTI1, DCAF15, CAPN15, C1QA, ARPC2, RIN3, EXOSC10, NCAPD2, ITGAM, KHDC4, GK, NPFF, HNRNPUL1, CRISPLD2, ZNF598, ABL2, ABL1, SMG8, H1-5, NFAM1, ERMAP, C3orf62, TGFBRAP1, COPB2, C16orf54, PHF20, POP1, GM2A, IRF9, RANBP3, VPS26C, OGA, PPFIA1, C3orf18, ASB1, ZNF7, CDK11B, MLKL, CEBPA, DVL3, DYRK4, SLC7A6OS, E2F1, AGO4, SBNO1, FUCA1, SECISBP2, SFSWAP, FXR2, POU2F2, MICAL1, MAEA, PLEKHG3, CYBB, RNF135, KLHL20, SMCO4, ACVRL1, SLC16A3, WDR55, MTG2, PGK1, NKIRAS2, PSEN1, SLF2, MAN2A2, BCLAF3, FOXM1, CD180, AURKA, SLC2A5, LCN2, SUPT6H, SHTN1, NOTCH1, BST2, USP18, CDCA2, PRRC2A, DTX2, COG1, RAB11FIP1, PPM1M, KAT5, IL27RA, GAS7, STARD3, NUP210, PLIN5, ARNT, CDCA7, RAD54L2, ADAMTSL4, KCNK6, RNASEL, ZSWIM9, SLC11A1, MSANTD4, TRIM22, IL18R1, NBPF19, PPID, HERC2, COMMD2, SPAG5, NPIPB5, BIN2, IFI35, SLC35E3, VRK2, UBC, LMTK1, CUL9, MED22, CAPN3, PCSK7, SAP30L, RNASE3, GLB1, RNASE2, SIRPD, CD38, SYNJ1, HMGCR, WARS1, LASP1, RSAD2, PCGF3, MECP2, UPF3B, KIAA0319L, UQCC1, MPND, RAB35, LTB4R, TMEM184C, ACER3, TPCN2, IL16, TNFRSF10B, RRM2, ZNF224, PDPK1, PFKFB4, SLC16A6, GSDMB, ADAT1, ZBTB3, XRN1, NCKAP1L, CASP2, IL12RB1, KIF11, MAP2K6, VPS29, ZNF350, CES2, PDCD1, EDEM2, DDR1, CEP19, SCYL1, MRPS11, IFITM3, BRD2, ZNF564, TRIM11, EPB41L3, CCDC69, CBL, C2CD2L, MLX, NOL7, C1QB, CEACAM4, ST3GAL2, FDXR, BCDIN3D, TMEM185B, SRP68, XPO7, PTK2B, CHAMP1, RHOT2, MOSPD2, ZNF319, OSBPL5, NT5C2, IL15RA, FCGR3A, IFNAR1, DENND3, DAGLB, KDM5C, NRBP2, ATG12, PADI2, YJU2B, RAPGEF1, NPIPB3, PRR14, ILF3, HSPA6, RASSF4, GRAMD1B, CDT1, VIPAS39, CD8A, ITGAL, MCM2, ANG, FCGRT, COX15, DBR1, EIF2AK2, HSD17B7, EIF5B, LARP1, DNAH17, IFITM2, SCLY, BAZ1B, CMTR1, TNFSF10, SRRT, ERLIN2, HDAC4, ALOX5, MCM3, LYZ, IDH3G, PCNT, RALB, JAK2, NIN, FKBP9, RIMBP3, RSRP1, BPI, YJU2, RAD54L, SYTL3, APOL3, SMG1, RUNDC1, ATXN7, ETV6, CYP27A1, TFIP11, PSMD3, UBE2T, EPC2, EML3, IGHMBP2, SPIDR, TRIM25, CRK, SPECC1L, CCDC9B, ACTR1A, INCENP, TCF12, VPS11, AGGF1, KLHDC8B, GNPDA1, HOXB3, PRAM1, SIRT3, CD300C, FAAP20, ATP10A, PLCG2, CAPG, CC2D1B, CLCC1, DHFR, ELOVL6, MSL3B, SUGP2, MXD3, RNF216, INPPL1, SH2B3, MAML1, CEACAM8, BATF, IFIH1, IER5L, SART1, SPPL3, ZNF557, GOLPH3L, SECTM1, ARFGAP2, ZNF189, LILRA3, DDX60L, ASPHD2, VRK3, HOMEZ, OSCAR, PSMD1, PHF8, ACSL5, VEZF1, PGS1, POLR3A, WDR90, STAT2, APOBEC3H, AFF1, RPS6KA1, FUS, PIK3CD, CFP, PATL1, PHF2, EIF1AY, DEF6, VAV1, SPOP, PARP12, SAP30BP, COTL1, KRIT1, SCAF4, SH3BP5L, WDR20, ERO1A, CENPO, WASF2, SPATS2L, ZNF526, SLC27A3, PKD2, POLR3B, PIF1, SLA, NMNAT1, HLA-G, PRR14L, GIMAP6, TXNL4B, EYA3, CNN2, ZBTB32, THAP6, IRAK3, ZNF106, PLPP6, FAM120B, SMG9, CAPS, RALGAPA2, ACSS2, TBC1D1, KLHDC10, TATDN2, MRTFA, CSTF3, MTNAP1, DCAF10, PRKCB, FCGR3B, MED17, VIM, TM9SF4, GYG1, PHC2, MICU1, CLCN7, ADCY7, SHFL, DDX17, ADAM8, ZNF232, LAIR1, PDXK, SMG7, RAC2, MYOF, TPX2, AZU1, CD68, PSTPIP2, RBM4B, RANGAP1, RBM43, CAMKK1, FES, R3HCC1L, MAPK14, ZC3H11A, PABPC1L, LILRB5, CLN3, SNTB1, CBS, ST3GAL4, ZNF512, TMEM39A, CCDC88B, PPFIBP2, ZNF76, FASLG, HCLS1, UTY, FCN1, TNK2, RESF1, HK3, ARMH1, MORC2, DCAF5, BAZ2A, BEX1, RMI1, DTX3L, NLRC5, HAPSTR1, NCOA7, LRRC20, UBQLN1, IRF5, RNF24, ATP9B, ARHGAP4, PTPN9, PPP1R3D, KHNYN, KIF21B, TMEM129, ZNF629, PPP2R2D, CAPN1, IFI30, CTDP1, LIMK1, ASH2L, VAC14, TK2, HINT3, EIF4ENIF1, INTS3, FAM120AOS, FAM193B, MS4A14, FANCI, CANT1, IL18RAP, TMEM268, PSD4, RPS4Y1, MED8, PPM1D, FIG4, GGNBP2, PEX6, CD63, GGA3, GGTLC1, PSTPIP1, RNF41, BBS1, FLCN, ARG1, CST5, CARS2, ECE1, ADGRE2, ABHD2, NAA60, RAD51, SLC68A1, NABP1, LTBR, CSNK1G2, DCAF4, S100Z, COPG1, CHD8, P2RY13, SLC35B2, STK35, ZNF516, PDAP1, IL10RB, DOCK8, LGALS9, CCNB2, ZNF782, MPHOSPH8, NCSTN, KCNAB2, PLK1, ACLY, PARP9, C1orf162, PSPC1, SIGLEC9, MSH3, PIK3AP1, CLK2, PURB, MEF2A, FYCO1, GMPPA, CEP104, APOL6, STX3, INTS7, SNAPC3, ALAD, RIPK3, PLCB2, GTPBP2, SIGLEC1, SLCO3A1, CSNK1G1, FOXO4, ZCCHC9, SEC24C, TMEM102, JADE2, LAMP3, GIMAP8, CRIP3, SORL1, ERAP1, PPP1R12B, TMCO4, TRIM33, NBPF3, SLC23A2, ZNF518A, ZC3H13, CCR2, TNFSF14, GSDMD, SPN, RBM10, GTSE1, TRAF7, UTP14C, TBL2, ARHGEF2, TYMP, ARHGEF1, GBP4, OR52K2, PDE1B, TRIM14, MLYCD, P2RX7, TMEM63A, CCAR2, ZNF317, IKZF1, HPSE, CD300LF, CCPG1, C11orf24, HPR, BATF2, FLOT2, FAR2, MYO15B, CYP4F3, HSD17B1, CARD11, PTGR3, RBBP4, SCARB2, PPT1, ZNF862, CLMN, ZNFX1, CGAS, ZBTB7B, C6orf47, CTSG, RAB4B, NAGA, CLIP1, GLYR1, EHBP1L1, TP53I11, CTRL, PLEKHG2, DUSP18, IGSF6, PLD1, ZC3HC1, SLC39A1, ZNF79, UBXN11, KATNIP, AP2B1, LILRA2, APPL2, HSH2D, NME6, KLHDC7B, PCOLCE2, SRF, ZNF641, DHRS7B, C2, LRP8, ESRRA, PLBD1, XRCC1, SULT1A1, CD33, KLHDC4, IDH2, PTPN22, DISC1, TOGARAM2, APOBEC3B, CXCR2, MX2, CLEC12B, MFAP1, PPP1R3B, GIT2, BYSL, TSLIG3A, ZNF346, FGR, CIAO3, ARL11, ZNF160, KEAP1, ZWINT, RNF185, ENTPD4, IFI27, PGLYRP1, ZCCHC2, TOPBP1, EWSR1, SASH3, NEURL4, LILRA5, ZC3HAV1, REXO4, NBPF10, STX16, WWP2, ODF2, LIG1, CEACAM1, CCNB1, MTRFR, CISH, TKT, TIMELESS, NCF1, ADCY4, ANAPC7, ELAC2, GOLGA2, CHTOP, SLC26A8, TMEM250, ACAP1, MARK2, TSPAN14, USP4, PFDN6, CNTRL, SUN2, LASP1NB, KLHL8, FPGT, GAPDH, SLC22A5, AGAP2, TYK2, CREB5, STRADA, BRCC3, PARS2, RHBDF2, CSF3R, SNX27, CSF2RA, SIGLEC5, DHX30, DHCR24, PKN1, ABCA7, HGS, SLC35F6, IFIT2, IRF7, PRPF3, UEVLD, PLXNB2, ATG16L2, CTCF, ASMTL, GRB10, NHLRC4, IRF1, TCF25, MUS81, SLC24A4, TXLNA, ZFYVE27, CNP, CDK13, XAF1, ABCA1, KMT2B, PHF23, TECPR2, LILRB3, GRIPAP1, FFAR2, TBC1D2B, FBXW5, ARID3A, NQO2, USF1, TRIM56, KRI1, ATP2A3, KIAA0930, SLAMF7, TANGO2, KIAA0040, TRAF6, SLC25A44, ZSCAN29, IFNLR1, FBXL20, S100A11, DLST, ARHGAP25, NSUN7, MATCAP1, TDRD9, GPBP1, CD300A, LRWD1, JRK, CHD7, TNFAIP2, ST3GAL1, RBCK1, SLC25A12, SNX11, CORO2A, NAB1, EIF2B4, FAM120A, SLFN12, MAP3K3, KAZN, FKBP5, KLC1, RBM5, CASP10, KIAA0513, CSGALNACT1, SIGLEC10, TNFRSF1A, JUP, LTF, SORT1, IGLL1, PRKAB1, ZNF20, MAZ, NUB1, DYNC1LI2, CD84, FGD4, CBFB, PELI3, MCEMP1, HOOK3, KIF2C, PHF19, FAM131A, TFCP2, STAT1, CAMK2G, GBA1, ARPC4-TTLL3, MYO1F, MSN, DEF8, PPP1R10, EPS15L1, TPST1, AOAH, SLC12A9, APOBR, PPP1R37, TLR5, KREMEN1, DBNL, HDAC5, SMG5, CDK5RAP3, IVD, VAPB, TRAFD1, MTF1, CUEDC1, MYO18A, GCC1, DNAJC5, SULT1A4, TMC4, RUVBL2, FAF2, ENTPD1, DDX52, GAK, ZNF813, CR1, BASP1, PDSS1, GBA2, PARP4, CTSZ, MINDY1, LIMA1, SHISA5, ZNF687, SH3KBP1, TAOK3, SLC6A6, ZNF875, ICAM3, NUP50, CYP1B1, RAB43, SAMHD1, RAB7A, MCRS1, SIGLEC7, SLC45A4, MOV10, CRTAM, CAP1, EIF4G3, HS1BP3, DDIAS, CPNE2, GPR107, LAP3, OTOF, ZNF416, CAMP, NSD1, SCO2, SSH3, ZFTRAF1, STX10, TRIM13, KIF18B, LMTK2, LY6E, CTC1, FADS1, PLB1, CDCA5, CEACAM3, VPS9D1, ATP6V1B2, NCAPG, SNX20, ZBED1, APAF1, BRCA1, FLOT1, CXCL10, LGALS9C, OGFOD2, ASPH, ZC3H18, TYROBP, TOR1AIP2, PML, MZB1, IL17RA, BTN2A2, PARP11, ZC3H10, KIF3B, GAB3, DNASE1L1, HOOK2, DHTKD1, ATPAF2, IFIT3, B4GALT4, ACSL3, PLD3, CWC25, CARS1, MAST2, MAPK13, GOLGA1, ZNF839, AP1B1, MTHFSD, NR1H2, GOLGA8A, MCTP2, MDM2, TRAF3, BSDC1, INTS13, EVI2B, KDM5D, IQCE, PIP5K1C, RALGDS, CSNK1D, WDR37, ALCAM, MBOAT1, FHOD1, RXRA, PRKCSH, TTC16, WDR83, LILRA4, ADISSP, HDLBP, PDGFRB, APBB3, TOR1AIP1, DCAF7, APOL2, CCDC17, ELMO2, MAN2B2, SULT1A2, APMAP, TADA2B, SPG11, RNF166, TCN1, JAK3, CTSA, TOP3A, C19orf12, GALNT2, GTPBP1, IKZF3, SLC43A3, BCL2L11, JAML, CCR5, LAT2, ATG7, CIRBP, NLRC4, PARP3, VNN1, DNM2, SP1, ARHGAP23, OPA3, SPTLC2, REC8, EDARADD, LILRB1, AKAP10, ZNF398, HSPA4, TRIM38, VPS52, CPT1B, PPIL2, STAM2, RAD50, FKBP15, PIWIL4, EXOC1, KLHL21, ABR, SNX1, UBE2Z, RBM19, COL9A2, CCRL2, ANKRD11, TAP1, TTPAL, MYL6B, NOP2, SLAMF8, ANKZF1, PHACTR4, DYSF, ERLIN1, TACC1, WASHC2C, RHOT1, POGZ, LRRFIP2, CTPS1, GOSR2, TRIM68, ZNF700, SH2D3C, ITPRIPL2, WSB1, HMGCL, OAS2, SMARCE1, MYD88, SETD1B, CD2BP2, ACTN4, KPTN, NRROS, TMEM88, ANKRD13D, B4GALT5, HINFP, ORM2, ETV7, EP300, ZNF589, PLAC8, TRIM21, MTHFR, DRAM1, SETDB1, MYO5A, GNS, HIP1, PHRF1, ADAP2, UTP14A, PTPN7, NBPF11, TECPR1, WIPF2, ATF7IP, AVIL, SP100, HUWE1, TESMIN, BST1, PHGDH, MACIR, CA4, DDX3Y, TNRC18, ANKRD27, NABP2, BMF, UBE2Q1, ZBTB7A, IL4I1, ITSN2, ANKHD1-EIF4EBP3, TMC6, ZSCAN9, CKM, OGG1, SNX8, LAMP1, HDAC7, HOXB4, CARHSP1, SELL, CD151, KLHDC8A, HLA-E, FPGS, TLR2, H6PD, NOL3, CARD6, FGD3, CIT, RHOU, ATP8B4, HSPA1A, UTP11, ARHGEF5, FANCA, PTX3, APOL1, LSS, HERC6, FLNA, DDAH2, GBP2, PCYT1A, MYB, SAFB2, SBNO2, VILL, STIP1, ZNF397, LIMK2, SZT2, ASH1L, ZBTB34, LHFPL2, RABL6, GUSB, PLXNC1, HAVCR2, STIMATE, ZFYVE26, PDE7A, SCIMP, HFE, FUT7, OS9, AP3D1, CCDC142, SIRPA, SARS2, ZNF429, CDCA8, ATP11A, TNRC6B, GATAD2A, DET1, GART, EDRF1, SLC26A6, CCDC88A, FADD, DCAF8, CIDEB, GAA, TRPM6, CEP250, MRM2, TRIB2, CSAD, CARD8, C6orf89, MR1, AKNA, CDC42EP3, DIP2B, IDI2, NAIP, NCLN, PPP2R3B, SLC31A1, HECTD3, SEC61A2, CD99L2, POLA2, PDK3, BOD1L1, ATP6V0A1, NPEPL1, APOL4, GFI1, CYBA, BTN3A2, KMT5B, THAP8, SNX12, PLEKHM3, RGS9, UNC13D, DAXX, TMEM44, C2orf68, DDX39B, IFIT1, SLC44A2, SPINT1, KIAA2013, NTSR1, AP4B1, PANK4, MAN2B1, GPR141, GIMAP1, ATXN1, KCNE3, DNAJB12, GATC, MED15, PRKCD, GPAT4, ACOX1, CCDC22, DDX23, ZSWIM3, OTULIN, ZNF318, SLC9A1, GBF1, SERPINB8, DGLUCY, ZMYM5, LTO1, TP53I3, SIMC1, XPO5, ABCB6, SYK, C1orf56, TGM1, TREML2, GDI1, VAV2, ARHGAP26, NDRG3, G6PD, NUP58, RPS4Y2, BFAR, KIAA1958, LEMD2, ANKRD22, GPR84, POLD3, ZNF692, ADCY3, TBC1D8, CUEDC2, ISG15, AIM2, AP3S2, MFAP3, ANKS1A, CMTM7, EXOC3, IFITM1, SOCS7, TIPE2, BMX, SLC25A19, ASL, SNRNP35, MCTS1, ZNF513, DGCR2, DHX58, TOR1B, SMARCD3, ZNF335, PRMT5, GYS1, TMEM123, TCHP, CKAP5, TERF2, GRB2, NSFL1C, FBXO30, HERC5, FAM20A, GINS2, WASHC1, VSIG4, JDP2, MMP25, ZSCAN32, BTN3A1, BUB1, RNF31, HTRA3, GRK3, DHRSX, ULK1, ZNF366, SHKBP1, CLPB, TUBGCP6, PMS2, AP1G2, KIFBP, MACROH2A1, MOB3C, ORAI2, GPR155, TAB1, AGPAT3, ASPM, PI4KB, PGD, TPD52L2, CAPNS1, ZNF585A, RAB24, AP1G1, PARP14, MTHFD1, CXorf38, TOR4A, TMEM260, IFI44L, HLA-F, VPS39, BAK1, DENND2D, HMMR, PHF21A, WDR33, PITPNM1, ANK1, KIF13A, IFI44, CEACAM6, ZNF428, FSTL3, ORMDL2, ANKFY1, ELMO1, SERPINA1, FCER1G, ZMYND8, CPSF7, METTL25B, ZXDC, KIF1B, SLC43A2, NBPF9, TRAF2, ZNF552, NMT1, ABCC6, SENP5, HAUS8, AXIN1, KPNB1, CRNKL1, ABHD6, EPM2AIP1, GPER1, SLX4, ZNF250, ZEB2, SCAF1, ZZEF1, LRRC58, SLFN5, TMEM259, ARHGAP30, SLC2A6, APLP2, PTAFR, MBOAT7, RBSN, DIDO1, NUP62, CREBBP, ARHGEF11, ACTN1, ARHGDIB, DHRS12, ACSL1, STAB1, PLIN3, RNF145, ENO1, KCNJ2, EMILIN2, RASGRP2, APBB1IP, KAT6A, TIMM44, SPEN, ARAP1, TRPM2, RUBCN, CHST12, ELF4, ST6GALNAC2, LRRC4, CWF19L1, STXBP2, IRF4, KCNRG, PSMD8, SETX, MINDY2, DCAF1, QTRT2, HLA-A, TAF1B, ROM1, SPATA13, CLASRP, CACUL1, CYTH4, ANKIB1, ZNF276, MACF1, SMARCA5, MX1, SPTB, PAPOLA, LOXL3, CAND1, MPO, RFC2, PPP1R12A, PRC1, FAAP100, PFKFB2, HP, SLC6A12, C14orf93, F11R, FOLR3, PCNX1, ARRB1, RETN, LONP2, USP49, CASP8, OAS1, MAU2, BUD13, ALAS1, ZFYVE1, MED16, ACBD5, TMEM140, FAM193A, SRGAP2, ZNF611, DNAH1, ITGB2, AP5B1, TTC21A, ORM1, RNF213, MLEC, ELANE, STAT5A, QSOX1, CSRP1, ZNF684, ABCG1, NCOR1, BICD2, MLXIP, NAGK, TLR7, CALHM2, SELPLG, ZNF830, KDM4A, GAPVD1, SPSB1, CTSH, EXOC7, ACAD8, C8orf76, DOK3, ZNF777, ZNF436, ZNF438, SAMD9L, P2RX1, SOFU1, CHMP1A, ZNF710, TTC9C, MICA, UPF1, CHST15, RDH5, CEMIP2, TNFRSF1B, SGPL1, TRIP6, CTSD, HMBOX1, LMNB1, KDM7A, USP37, MICB, N4BP1, FIBP, HNRNPUL2, MNT, RIOK1, SKIC2, MCM3AP, KNSTRN, DEFA3, IFI6, PLEC, S100PBP, ARPC1B, TDRD7, CHST11, STAT5B, PTPN2, CEP164, DUSP3, LCP1, MPEG1, ZNF791, ERGIC1, NTNG2, DRICH1, MMP9, PPM1K, HADHA, ZNF555, SAMD9, PGPEP1, GAPT, IFNAR2, SLX4IP, BRI3BP, IL4R, ARRB2, MAPKBP1, MAP4K4, SLC25A22, DOP1B, TRAF1, ELOA, SMARCAL1, RNF25, CSTF2, CD274, STAT6, CCDC93, LAG3, BBS4, NPLOC4, BIRC5, CHIT1, AMER1, PKM, SEC63, PLEKHO2, DCP1A, SLC49A3, TCN2, HEXD, MKNK1, PPARGC1B, S100A9, SDAD1, FEN1, TCIRG1, RAB3D, HLA-B, COX19, ZBTB47, TASL, IKBKE, LILRB2, TTC17, FCN2, ALKBH1, GNAS, RGS14, SREBF2, ESS2, EXTL3, MYO9B, RAB22A, DENND1C, BCAS3, CCDC71, DNAJC14, CTR9, TYMS, SP140L, ITPKC, MED12, PPM1F, TBC1D3F, OSBPL2, SQOR, LGALS8, NADK, SSH1, MYO1G, RRBP1, DNAJC7, OAS3, TUFT1, TNFRSF12A, RAB40C, BRD3, BBS10
Column: pone.0355600.s002.xlsx-DEGs-Unnamed_1

Paper: PMC13475908
